Paper: PMC10601183
Source: Rummagene, which extracts columns of genes from supplementary tables. Genes are given as human symbols even where the study used another organism, and not in the table's order.

Column: 12935_2023_3104_MOESM1_ESM.docx-3-Symbol
Caption: A canine diffuse large B-cell lymphoma (CLBL-**1**)  Additional file 1: Figure S1. Characteristics of CLBL-1-derived EVs. Representative figure of the distribution of nanoparticle diameters by Nanosight. The mean, mode, and particle number were analyzed. Figure S2. Stimulation and determination of primarily cultured canine CD8+ T cells. (A) PBMCs were collected by the Ficoll-based density gradient and stimulated with IL-2 (2500 IU) and 2-ME (50 µM) from day 0 to 23. The distribution of lymphocytes was defined by FSC and SSC. (B) CD4 and CD8+ T cells were analyzed by flow cytometry (gated on the lymphocyte population). (C) After stimulation, the CD8+ T cells were separated by MACS® separator and the purified CD8+ T cells and the flow through (gated on the distribution of PBMC) were analyzed by flow cytometry. (D) The percentage of purified CD8+ T cells (above 95%) and the flow through (below 5%) were determined. Figure S3. Quantification of canine cytokine secretions in the culture media of CD8+ T cells with and with EV incubation. (A) Cytokines released from CD8+ T cells without or (B) with EV incubation (100 µg/mL) were detected using RayBio® C-Series Canine Cytokine Array Kit 1. Cytokines are spotted and those released from the media appear as black dots. Each antibody was spotted in duplicate. (C) The corresponding cytokines were listed. Table S1. Description and the PBMC counts of healthy dogs in the study. Table S2. Comparisons of CD8+ T cell percentage by various parameters. Table S3. Sequences of primers used in quantitative PCR. Table S4. The 20 up-regulated genes. Table S5. The 19 down-regulated genes
Genes (15): IFT172, TNRC18, TSC22D3, MCTP2, EZH1, ABCG1, FAM193B, YPEL3, CLCN7, FCMR, PLA2G6, ATF4, PER1, KLHL24, PDE3B

Column: 12935_2023_3104_MOESM1_ESM.docx-4-Symbol
Genes (16): OSM, TXNIP, CTSC, PCLAF, MCM3, DPY19L1, LDLR, MYBL1, LTB, MCM5, SQLE, KCTD12, CISH, LIF, CTNNA1, KIF20A
